Paper: PMC12443635
Source: Rummagene, which extracts columns of genes from supplementary tables. Genes are given as human symbols even where the study used another organism, and not in the table's order.

Column: 43587_2025_918_MOESM1_ESM.pdf-3-Human
Genes (38): CD55 CCL8 CD9 CCL20 CXCL8 BMP2 CCL5 BEX3 CCL13 CCL4 CCL7 CXCL10 CXCL3 CSF2 CCL16 CTSB CCL1 CXCL12 CCL26 CXCL16 ACVR1B CCL2 CCL3L1 ANGPTL4 CXCL1 CSF1 AREG ANGPT1 CTNNB1 CCL24 CSF2RB ANG CCL3 BMP6 C3 CXCL2 CST4 AXL

Column: 43587_2025_918_MOESM1_ESM.pdf-3-rhesus_macaques
Genes (29): ACVR1B ANGPT1 CXCR2 EGF CXCL10 BMP6 DKK1 CCL4L1 CTSB AREG CXCL12 CSF2 CCL1 CCL5 CSF2RB CCL2 CSF1 EDN1 CTNNB1 CCL26 CCL20 CCL8 CCL13 CCL3 C3 CCL24 BMP2 CXCL2 CXCL3

Column: 43587_2025_918_MOESM1_ESM.pdf-4-CXCR2
Genes (40): IL32 GDF15 IL6 IL10 EGFR FGF7 DKK1 GEM IL13 FAS IGF1 IL6ST IL1B ICAM1 GMFG INHA ITGA2 EREG IL7 ETS2 FGF2 IGFBP3 IL15 IL2 IGFBP4 EDN1 HMGB1 HGF IGFBP7 EGF ESM1 FGF1 IGFBP6 IGFBP5 IGFBP2 IGFBP1 IQGAP2 ICAM3 IL18 IL1A

Column: 43587_2025_918_MOESM1_ESM.pdf-4-EGFR
Genes (40): IL13 HMGB1 MMP10 ESM1 FAS IL7 IL6ST IL2 MIF IGFBP1 IGF1 IGFBP7 EREG LCP1 HGF MMP12 KITLG INHA IL1A ETS2 IL10 FGF2 ITPKA ICAM1 IGFBP2 IGFBP5 IL18 FGF1 IGFBP3 IL6 IL1B JUN MMP1 GEM ITGA2 IGFBP4 IL15 GDF15 FGF7 ICAM3

Column: 43587_2025_918_MOESM1_ESM.pdf-5-ITPKA
Genes (39): SERPINE1 MMP14 TIMP2 RPS6KA5 JUN SELPLG MMP1 SERPINB4 MMP13 MMP12 TNF PIGF LCP1 NAP1L4 PAPPA PTGES NRG1 SEMA3F PTBP1 TNFRSF1A SPP1 MMP2 TNFRSF1B MMP3 PTGER2 SCAMP4 PLAUR TNFRSF11B PLAT KITLG MIF MMP9 PECAM1 PLAU TNFRSF10C SPX SERPINE2 MMP10 PGF

Column: 43587_2025_918_MOESM1_ESM.pdf-5-MMP13
Genes (29): TNFRSF11B NAP1L4 SEMA3F RPS6KA5 TNF TUBGCP2 SPP1 WNT2 VEGFC WNT16 MMP3 SERPINB4 TNFRSF1A SERPINE1 SERPINE2 PTGER2 PGF PTGES PLAU PAPPA PECAM1 TNFRSF1B MMP2 PTBP1 MMP14 PLAT TIMP2 SERPINB3 MMP9

Column: 43587_2025_918_MOESM16_ESM.xlsx-Fig_7d-Unnamed_2
Genes (32): SMG1 MAPKAPK5 SMARCAL1 TNKS2 TERF2 HNRNPU DHX36 RTEL1 SMC5 ATM PRKDC ZBTB48 AURKB TERF1 CTC1 PARP1 CCT3 MYC PRKCQ NABP2 HSP90AB1 EXOSC10 YLPM1 MAP3K4 GNL3 NAT10 GAR1 TCP1 XRCC6 TFIP11 RPA1 SMG6
